Gene lists read by software from the paper's tables and supplementary files (Rummagene). Names were converted to human gene symbols, whatever the organism studied; row order is not kept.

Genes (38): CTSG, IL17A, SELPLG, F3, CSF3, PADI4, HMGB1, ITGAM, IRAK4, KCNN3, TLR4, PIK3CA, IL1B, MAPK1, CXCL8, CYBB, RIPK1, ATG7, TLR8, MAPK3, AKT1, PTAFR, SIGLEC14, ELANE, TLR2, MMP9, ITGB2, MTOR, AKT2, TLR7, IL6, SELP, DNASE1, CLEC6A, TNF, RIPK3, MPO, ENTPD4
Column: IANN_A_2279754_SM9450.xlsx-supplementary_table_1-supplementary_table_1_Nets-related_genes

Paper: PMC10836256
